Paper: PMC5372677
Gene lists read by software from the paper's tables and supplementary files (Rummagene). Names were converted to human gene symbols, whatever the organism studied; row order is not kept.

Column: ijms-18-00665.nxml--Collagen_Chain
Caption: Additionally, several pathogenic variants in the fibrillar collagens result in UPR activation in chondrocytes (**Table 1**)  Mutations in collagen genes that may induce ER stress/UPR and lead to dysplasiaCOL1A1COL2A1Dmm/+ mouse; C-propeptide mutation in col2a1COL3A1COL5A1COL5A2COL10A1
Genes (6): COL10A1 COL1A1 COL2A1 COL3A1 COL5A1 COL5A2
